Source: Rummagene, which extracts columns of genes from supplementary tables. Genes are given as human symbols even where the study used another organism, and not in the table's order.

Genes (635): MRPL57, TMEM187, NAT14, EMC7, CES2, TSPAN1, RPL23, MYOD1, NOL7, LCAT, C19orf73, RPL15, GGT1, TCF23, CXCL9, RAB11B, CAPRIN1, ZNHIT2, STARD10, RPS8, TSEN54, FAM229A, EIF3G, CLK1, NUDCD3, ORMDL2, NELFB, HYAL1, RRP12, DYRK1A, RGP1, RPS24, GPR3, CFL1, MXD3, PSMB1, RPL10A, CFAP184, ATG3, GADD45GIP1, RNPEPL1, BICRA, BST2, TMEM141, DNASE2, PPP1R3E, UBTF, UTP18, LBP, DNAL4, CLDN9, PDXP, PSMB4, PIM3, RER1, ZNF653, RNF181, H3-3B, OXER1, POLR3D, FEM1B, TLN1, POLR1C, SSNA1, EIF2S3, DNAJB12, NANP, C2orf68, PSMC3, EXD3, TMEM223, EBI3, HHEX, SEC22B, PSMG3, ANTKMT, CENPB, SMAD4, ACHE, C8orf76, RNF215, ALG12, PELP1, CRIPT, GPX4, DDA1, MRPS31, PDF, NDUFA3, TMEM242, CDR2, MYOG, FBXO2, H1-2, TRPV1, ATP6V1F, ANP32A, PDS5A, UBL4B, SLC35A4, FOS, RNASEH2C, KLHL15, RPS11, YPEL1, BLCAP, S100A1, RRAS, TEX19, JUN, PA2G4, RRS1, TRIOBP, TRIM63, PSMD8, TRMT61A, AKAP5, DNAJC30, OXLD1, ID4, HBA2, MAK16, MUC5B, SCHIP1, HASPIN, PEX39, H1-10, RPL29, INTS6, CAVIN1, RRP7A, HIPK4, SPRYD3, PNKP, PURB, FXR2, MRPS17, RSL24D1, PSMD7, LUC7L, ZNF766, RBM8A, RALGDS, DRAP1, S100P, REEP5, C2orf69, ZMAT2, IQSEC2, TPGS1, RSL1D1, EID2, ADAMTS1, BCAR1, USE1, TMEM265, MICOS10, SDHAF2, FXYD7, TNFRSF12A, RTN4RL1, TMEM238, RPL38, HTATIP2, PNMA1, MPHOSPH10, MPO, IMPACT, KLF10, CDC37, ANAPC7, RPS20, CDH15, BBC3, UFSP1, MYF6, YIF1A, HEXIM1, CNPY2, CLEC11A, TADA2B, ZNF580, PSMC2, ARRDC4, URB1, MCAT, NOP58, EIF4A2, DNAJB2, SNAI1, TIMM29, RNF113A, NAB2, SPAG5, GRPEL1, CCDC28A, TBCC, RPL23A, GABARAPL2, PSMA7, MAP1LC3B, DTD1, GATC, APOD, CTSD, ATP13A1, ELAC1, TMC2, INTS5, DDHD2, BCAP31, PNPLA2, BUD23, MT1X, POLN, HMOX1, CHRNG, NRDE2, ECE2, LMAN2, TMEM184A, MED16, TARDBP, TTLL12, INTS4, SSH3, RNASEH2A, CDK9, MYDGF, TMEM258, PCBP1, NANS, KRTCAP2, TUFM, EMD, TMEM115, NR1H2, NUP133, ARF4, NXT1, EMILIN1, HSPA5, NEK8, SMYD5, OVGP1, PHKG2, DDB1, C8orf82, IRF2BPL, FAAP20, OGDH, EIF4EBP3, YY1, SDF2L1, MAML1, THRSP, CLC, DDRGK1, HERC4, SYS1, SF3A2, ASXL1, ZNF263, SNRPB, FTSJ3, NOP56, CAMKK1, CST6, SF3B4, BLOC1S4, PRR13, STAT1, COA3, PPP1R14B, LIMK2, SMIM7, COMTD1, WDR43, LIMD1, MORN1, ANKHD1, IMP3, TUBG1, FARSA, MED25, POLE, MYO5B, EIF1, NOC2L, SOCS5, DNTTIP2, RAB1B, KIN, SF3B6, EIF2B1, LSM3, MAN2C1, B3GALT4, ENO1, VPS36, G6PD, G0S2, WFIKKN1, AKIRIN2, MXD4, ANAPC11, JMJD6, BAX, CCDC124, RPL4, FAM50A, TNFRSF6B, DHX37, PLK3, EXOSC6, B4GALNT1, CDCA5, MPV17L2, RPL36, KCNE5, VPS26B, SLC39A3, DISP2, ACRBP, TIMM13, NECTIN2, MTX1, GTF3C6, SP100, PPP1R37, SLC8A2, GPIHBP1, MLLT11, SART1, SENP3, RPLP2, JSRP1, FGGY, FBXO22, LRRC45, AKAP8L, FEN1, GSPT1, TRIM62, GPC2, PRCC, HSD11B1L, RABIF, LCNL1, TMEM81, IDH3G, POP7, RPL3, LAGE3, C9orf78, PNRC1, CHPF, NME2, DDN, CCN1, CKS2, MMP9, CYP27B1, BORCS8, MPC2, LAMTOR1, TRIM28, SOD1, MRM2, HIC1, STK11, PNN, FAM174C, YJU2, SRP19, RNF114, DRG1, EDF1, PSMD3, GCN1, ORAI3, RPL24, KIAA0930, DYNC1H1, GPAA1, EXOC3L1, ZNF343, GPN2, NMT1, ZNF446, TMED6, RBM3, UTP3, RPN1, AP5B1, TUBA1B, CFAP45, EIF2B2, CCDC154, ISG15, ZNF124, LCN8, CYB5R1, CDCA3, PGBD4, PPM1G, UBA6, UQCRB, RABAC1, ERP44, MAFA, CHGB, SNX32, SLC47A1, RPS28, SOCS3, RND2, HSPA6, NIFK, TUSC2, FTL, GPATCH3, NKAPL, WRAP53, HBA1, RAB21, ARF6, MLYCD, BLOC1S3, BORCS7, TMEM140, PIK3R1, RPLP1, MTG1, HOMEZ, LIN7C, FGF21, EEF2, TUBB4B, TALDO1, DDX28, MAFK, BEAN1, WDR36, PSMB7, TUBGCP3, C19orf53, UFC1, CASTOR1, PYGO2, SERINC3, RPUSD2, C11orf96, ZNFX1, RPL12, ARHGEF39, EMC10, PIGQ, AHNAK, IK, ABCA1, GNPTG, SERTAD1, ATP6V0B, HSBP1, ABCC3, NOP14, NUCLEOLIN, PUM3, SF3B3, POLE4, RBX1, UCHL1, TMT1B, SSU72, DOLK, AP1S1, ZCCHC2, IER2, BHLHE40, UQCC4, HYKK, HGS, ING1, LACTB, TNFRSF10C, GET4, H2AX, IFT20, SELENOM, NPTX1, VPS4A, TMED9, MCM5, BTG2, TM9SF2, MVB12A, CKAP4, BBLN, HS1BP3, PTCH1, PLLP, SOBP, PALMD, PHF5A, GART, IFITM10, ZDHHC18, UNC13D, VSIG8, SDHAF1, CD63, DIPK1B, HBZ, FMO5, ALG3, HES1, TCTA, MAF1, LURAP1, XAB2, VPS25, BORCS6, GPSM1, MAST1, HSP90B1, CST3, COMMD3, YARS1, MOCS3, FBXL8, APRT, VMA12, UBE2M, LZTR1, OPA3, AARS1, ZFP36L2, WDR83OS, ZFPL1, ANKRD39, NES, ABCC1, PPIL1, EGR1, P3H1, SERTAD2, DMPK, PET100, BYSL, ANKRD23, IFIT2, PMS2, CALR, ID2, HBQ1, MYH9, RBM22, COMMD4, CACTIN, FAM234A, SNRPA, MAP3K11, HSPB1, CYSRT1, INAFM2, PTGER1, CCDC71, RPL28, SGCA, ABCF2, TESK1, NUDT15, PNPO, TIGD1, HRC, SPRY1, ATN1, ZNF547, RPS23, TDP2, MRPL53, SLC20A1, SERP1, NOL12, PGLS, PODXL2, ZHX1, PEAK3, FHIP2A, ZNRF2, MT2A, XRCC1, CCDC85B, COA8, IFT43, CDC73, FUT7, JUNB, BLVRB, CTRL, ATF5, UBXN1, POLR2L, DMWD, C1orf56, MC1R, GBE1, P4HB, PYDC1, CALM1, GNB2, FAU, ZNF414, PRPH, NPPA, RACK1, LSM7, HBM, POLR2G, SRA1, HSPB8, SPCS1, CFAP61, RHOB, ANP32B, ERGIC3, SRM, IER5L, EXOSC5, PDE12, SIX5, IRF2BP1, GSK3A, IPO7
Column: jciinsight-8-170518-s128.xlsx-Fig_5B-Gene_Regulated_by_VDR

Genes (484): ADRM1, CMYA5, DRG2, NSFL1C, PKNOX1, PMEPA1, WBP1L, FCER2, DTNA, SLC43A2, PPARGC1A, DOK5, CBFB, LZTR1, WDR77, STAU2, VDR, NMNAT1, EIF2S3, MYL12B, MKRN2OS, HSP90AB1, MRPL48, EWSR1, SPRY1, GSTA4, DIXDC1, HGS, KRABD2, CHPF2, TPGS1, CALM1, PITPNA, AAK1, ZFP36L1, COQ7, CDKN1A, BHLHE41, FEM1A, LRRC32, RASGRP3, SSPN, ATOH8, FARSA, PFN1, LRRFIP1, DRC8, IDH2, TMOD4, FADS3, BZW2, DERL2, GGA2, DBP, DDX28, PKM, AMOTL2, DHRS13, SLC28A1, RHOA, ELL, SFPQ, MROH7, NNT, JUNB, PTP4A3, DAP3, CNBP, INCA1, PTP4A1, RNF150, INTS7, VDAC3, TNFRSF1A, HNRNPAB, MYOG, DEF8, KHDRBS1, TUBG2, LTAP1, ZBTB7B, CREB5, PROSER3, CA14, GPX4, NAV1, PPP1R2, AGTRAP, CLPTM1, NOP14, HYKK, CEBPA, PLA1A, KRI1, FAXDC2, CHAC1, DUS1L, MYADML2, UBE2W, ARL10, GDI2, CFAP184, SNX24, GBGT1, C1orf21, SLC25A4, RNF167, RAB3IL1, AKTIP, OASL, CS, ADRB2, PPIL1, TLN2, DAB2IP, CORO6, PRSS56, TRIM62, IMPDH2, SPSB3, ENO3, SAMD4A, ERRFI1, PDGFRL, MDH1, PPP1R35, DMPK, NSMCE4A, DGKD, UPF3B, MYOD1, AXL, EFCAB7, PKIG, RRS1, GRIP2, GYS1, TTC23, ANKLE2, ENO1, SECISBP2, SLCO4A1, PLAGL2, DCTN2, SIX5, YWHAZ, NMT1, TPCN1, CCAR2, ATP13A1, CUTC, TRAK1, TTC28, IL17D, DAZAP2, AUP1, ZSCAN22, PRKG1, PRDX1, MYL1, FHL3, TOB2, SH3GL1, ADAMTSL4, PDSS2, TFRC, COL14A1, PHKG1, RTN3, DNAJB5, CNPPD1, SPATS2L, ANKRD10, UFC1, OAZ2, HDAC4, YPEL1, CNRIP1, CIROZ, PDZD4, NOL12, ZNF808, BYSL, CHRNG, FXN, HYAL1, MYOZ1, USP5, SYNPO, FAM78B, BBC3, LDB3, BEST3, MDM2, EMC10, NFIX, NAT10, SSH2, COL8A2, PYGM, MCL1, RAB11FIP5, ACOT11, WDR5, AURKA, DNAJB11, SPRYD7, PHKA1, CSTF2T, SLC20A2, PPP1R3B, OSBPL2, ANKMY2, SLC25A11, PSMD7, RALGPS1, TPI1, SLC38A2, COQ10A, ITGB5, TSC1, MYO15A, DUSP28, BCL3, PSMD1, TLE1, SERTAD3, AKAP8L, RELA, PPP2R5A, AFF3, IFT43, MYL12A, ATP2B2, RTP2, TKT, SKP1, RIN1, MT2A, KCNJ2, ANKRD52, ZNF761, ABHD14A, TRMT6, SLC30A2, MYLK2, ZBTB40, DCUN1D2, FASN, FSD1L, VMA12, MAPRE3, DNAJB12, SEMA6C, KCNN3, MTIF2, U2AF1L4, MORF4L1, RMDN2, EFNA3, GADD45A, EEF2K, BLCAP, PFN2, EXT1, RUVBL1, ACTA1, NAPA, TRAF3IP2, KLF2, PTGFRN, STK40, RPL15, CES2, DAZAP1, PYCR1, TNFRSF12A, EIF4E2, OLFML1, AEN, AP3D1, HIPK3, ADAMTS1, SEMA6A, CCT5, AGMAT, CNTFR, CCDC137, HTATIP2, SF3B2, ZNF346, NFKB2, USP35, CDC42EP3, RNF114, CDKN2C, DLAT, ERGIC2, MAFF, AFF1, INPP5K, JMJD6, BAG3, AHNAK2, PPM1G, PYGO2, FOSL2, NR1H2, PHF23, BTBD1, ACYP1, AKR1B1, CTNS, TPD52L2, ETF1, DDC, PBX1, NLRX1, TLE2, POLR3D, TUBB4B, DPP9, RERE, WDR62, GP1BA, RRP15, PLA2G15, PDP1, CDK5RAP2, PSMC6, PACSIN2, PPIA, FKBP3, TRAM2, HSPA2, JARID2, MPP7, PLK3, AUTS2, EFTUD2, HERC1, DSTYK, RXRG, UGDH, LRRC14B, RIPK1, TUBA1B, HMOX1, CYC1, DNAJC16, SPEG, NUDT3, TMEM80, CTDSP2, ANK1, NOL7, TRIM8, FRAT2, TPM1, KLHDC3, CRELD2, THRA, STX3, COX11, CFLAR, MYPOP, RASSF4, PSMD11, COQ9, PSMD2, ATXN7L2, VPS25, RDH5, DNAJC25, ANP32B, EXTL1, SCAMP2, PPME1, SLC38A3, ITPKC, TCTA, INTS5, SLBP, FAM174B, ERGIC1, SLC29A1, MIB2, ADSL, ATP6V0D1, MOGS, INSIG1, SP100, SNAP47, FRMD4B, ASIC1, HSPB2, RBM15, POLR2E, PTPN4, IDI1, LZTS2, MICAL3, SYNGR2, ZNRF2, YPEL3, SBK1, RPS6KA2, C3orf18, NMRK2, TRMT112, SRF, SYPL2, BAIAP3, MAFK, POR, DYRK1B, PSTK, DNMT3A, DRAP1, MYC, UNK, KRAS, SERTAD1, MRAS, COQ2, TTN, MIDN, AKAP1, HCFC1R1, MLF2, MGST3, UTP18, NCOR1, IP6K3, NR2C2AP, AGA, NRBP1, SEC31B, ARRB2, RRAD, PPM1J, ABCE1, HIPK2, DNPEP, AZIN2, DAG1, R3HDM4, C8orf82, IRF2BP2, PPM1F, C2orf68, SPOP, RAB35, BCAS3, ZNF76, TPMT, VPS29, ATP2A1, HIVEP2, PDLIM2, CTU2, ATF7, GLUL, TMEM38A, DIAPH1, HMBS, OXA1L, TBCC, KDM7A, NIP7, INAFM2, ARRDC4, CAMK2G, PRDM11, HSPB8, RARA, JUP, MKKS, TP53, SUPT5H, NAV2, MLEC, TTLL12, NOC2L
Column: jciinsight-8-170518-s128.xlsx-Fig_9C-All_Common_DEGs

Genes (143): OLFML2A, WDR35, N4BP2L2, FASTKD1, WNT9A, C12orf75, ATF5, PRMT7, CD44, ZDHHC2, EPDR1, GYS1, ARHGEF2, STMN3, PJA1, PRKCE, GNA11, PDXDC1, TMEM47, ETS2, LAMP2, MRTO4, MLLT10, CDC50A, RRP12, KLF9, NPTN, TRIM22, MBNL1, CALM1, CDK2AP1, PPP1R3C, RIN2, ALAD, BNC2, OAT, ABCA1, TCF7L2, POU2F1, PLEKHA5, WNT5A, UBFD1, MDFIC, AFF3, SOBP, CMIP, ITM2B, ZNF562, JPH1, POPDC1, IGFBP4, SLC13A3, CDKN1A, NEK7, DTNB, RHBDD1, SERPINA3, PGF, IL6ST, FRMD4A, SLAIN2, PRICKLE2, SLC43A3, GLUL, RBM26, EML3, CSPP1, CACNB2, KLHL36, ST6GALNAC3, NTHL1, RAD21, DCTN1, SPTAN1, PMAIP1, ERAP1, SCML1, CELF2, FAABTP, DCLK1, MAN2A2, CLN6, FEZ2, CLPB, UPP1, EIF5B, ACSL3, MDN1, ASAP2, LATS2, LAMA4, SLC7A5, FOXP1, SATB1, TOB1, FAM3C, ANO8, PICK1, ATAD5, DLC1, MEGF9, TSC22D2, PDK4, CCDC50, EDEM3, ATM, BAG2, ITPR2, SEC23A, PHF2, SGCB, RLF, PDP1, POLR1E, DNAJB4, ITGA6, DR1, CRIM1, COL14A1, CRIP1, ADAMTS9, C1QTNF1, SMARCA1, TMEM132A, NDFIP2, DAAM2, SERPINB6, MAML2, CSNK1G1, ARL2BP, ADAM23, ART3, RNF11, MED13L, TSPAN9, SH3PXD2B, CLN3, CHAC1, AGPAT4, EXTL3, CD248, SUN2, SLC38A4
Column: jciinsight-8-170518-s128.xlsx-Fig_9C-DEGs_Same_Direction

Genes (36): EML3, EIF5B, TSC22D2, WDR35, CSNK1G1, GLUL, KLF9, CALM1, ARL2BP, MAN2A2, STMN3, CDKN1A, NPTN, CRIP1, ALAD, MLLT10, RIN2, GYS1, RNF11, ABCA1, PRKCE, CLPB, ANO8, PRMT7, ERAP1, TOB1, PHF2, AFF3, UBFD1, COL14A1, DNAJB4, PDP1, CHAC1, SERPINB6, CLN3, DR1
Column: jciinsight-8-170518-s128.xlsx-Fig_9C-Genes_in_agreement_with_ChIPseq

Paper: PMC10795826
